Paper: PMC9465611
Gene lists read by software from the paper's tables and supplementary files (Rummagene). Names were converted to human gene symbols, whatever the organism studied; row order is not kept.

Column: fgene-13-915282.nxml--Gene_symbol
Caption: [F2RL2× (-0.612,387)] + [DTNA × 0.411,655] + [S1PR5 × 0.447,946] + [MPP2 × 0.718,418] (**Table 1**)  Information and the corresponding coefficients of hub genesF2RL2TGFB2DTNAS1PR5MPP2
Genes (5): DTNA, F2RL2, MPP2, S1PR5, TGFB2

Column: Table5.XLSX-Sheet1-Supplementary_Table_5_CD4_MTCs_infiltration_DEGs_significantly_associated_with_prognosis_in_TCGA_training_sets
Caption: Click here for additional data file
Genes (105): ABCA9, ADAMTS18, ADAMTS6, ADD2, ALDH1A3, ANKRD53, ANO4, ATP6V1G2, BTBD19, C3orf18, C5orf46, C7, CABYR, CERS5, CHRNB4, CHSY3, CILP, CLDN11, CLSTN3, DIRAS1, DTNA, EBF4, EFHD1, ELFN1, F2RL2, FABP4, FAM110D, FBLN7, FGF12, FMO2, FOXS1, FSTL3, GPC1, GPR146, GPRASP1, GREB1, GRID1, GRIK5, GRP, GSTM5, HDAC7, HEYL, HLX, IGF1, IQSEC3, KIFC3, LMCD1, LRRC4C, LRRN2, LZTS1, MAP2, MEIS2, MLLT11, MPP2, MYOM1, MYOZ3, NACAD, NCKAP5L, NGF, NGFR, NOTCH3, PALMD, PCDHB5, PDE1B, PDZD4, PIANP, PKNOX2, PLIN4, PODXL, POU6F1, PTH1R, PTPRN, PYGO1, RGS16, RIMKLB, RSPO1, S1PR5, SCG2, SCN3B, SEMA5B, SERPINE1, SERPINH1, SFRP2, SLC2A3, SLC39A13, SLC6A1, SMARCD3, SNAP25, SPOCD1, SPRED3, SSTR2, STC1, SUSD5, TBX1, TCF7L1, TGFB2, TIMP1, TMEM108, TMEM59L, TPM2, TRABD2B, TRPV4, UBTD1, UCHL1, YPEL4
